Paper: PMC10730147
Gene lists read by software from the paper's tables and supplementary files (Rummagene). Names were converted to human gene symbols, whatever the organism studied; row order is not kept.

Column: KGMI_A_2293170_SM0018.xlsx-IPA_miRNA-mRNA_cluster_2-Unnamed_6
Caption: Supplemental File 1.xlsx  Click here for additional data file
Genes (82): ADISSP, ALDH4A1, ANPEP, APOC2, ARHGEF18, ASPNAT, ATP1A2, BMP8A, BOK, BTLA, C2, CA3, CACFD1, CCR4, CFD, CIPC, CLEC10A, COL1A1, CRISPLD2, EDF1, EGFR, ENPP3, EPDR1, FCGR2A, FMOD, FRZB, FUT2, G6PC1, GALNS, GPC3, GPR160, GSN, HAS2, HLA-A, HMOX1, HSD17B7, KCNIP1, LINGO4, LPL, LRRC66, MCAM, MFAP5, MMD, MME, NCR3, NMUR1, NPAS2, NR1D1, PADI3, PC, PDE6C, PDGFC, PDK4, PHF19, PHLDA1, PI16, PLTP, POSTN, PROZ, RALGDS, RRAGD, RTN1, SERPINF1, SERPING1, SLC10A2, SLC25A35, SLC2A4, SLC6A9, SMOC2, SNX12, SP5, SPNS2, SYP, TAC1, TEF, TMEM50B, TNFRSF11A, TNS4, TRARG1, UNC5CL, USP12, VSX1

Column: KGMI_A_2293170_SM0018.xlsx-Upstream_regulators_cluster_1-2000-2022_QIAGEN_All_rights_reserved
Caption: Supplemental File 1.xlsx  Click here for additional data file
Genes (1701): A2M, ABCB4, ABCG1, ABL1, ACE, ACE2, ACER3, ACKR1, ACKR2, ACKR3, ACOT13, ACOX1, ACSL4, ACSL5, ACSS2, ACVR1, ACVRL1, ADAM10, ADAM12, ADAMTS12, ADAMTS18, ADAP1, ADCYAP1, ADIPOQ, ADM, ADORA2A, ADRA1A, ADRA1B, ADRA1D, ADRB3, AFF1, AGA, AGER, AGO2, AGT, AGTR1, AHCY, AHI1, AHR, AIM2, AIP, AJUBA, AKNA, AKT1, ALDH1A1, ALDH2, ALK, ALKBH5, ALOX15, AMBRA1, AMER1, ANGPT1, ANGPT2, ANKS6, ANLN, ANXA7, APC, APC2, APLP2, APOE, APP, AR, ARB2A, AREG, ARHGAP1, ARHGAP21, ARHGAP31, ARID1A, ARID4A, ARID4B, ARNT, ARNT2, ARRB1, ARRB2, ASCL2, ASIP, ASXL1, ASXL2, ATF3, ATF4, ATF6, ATF7, ATG5, ATIC, ATM, ATMIN, ATN1, ATOH1, ATP8A2, AVL9, AXIN1, B4GALNT1, BACE1, BACH1, BACH2, BAG1, BAHCC1, BAK1, BAP1, BAX, BCAP31, BCL2L12, BCL3, BCL6, BCO1, BCOR, BDNF, BGN, BHLHE40, BID, BIN1, BIRC5, BLNK, BLVRA, BMAL1, BMI1, BMP10, BMP2, BMP4, BMP6, BMP7, BMPER, BMPR1A, BMPR2, BNIP3L, BOK, BRAF, BRCA1, BRCA2, BRD1, BRD2, BRD4, BSCL2, BSG, BTG3, BTK, BTNL2, BTRC, BUB3, C3, C5, C5AR1, C6, C7, C9, CA9, CAB39L, CACNA1A, CACNA1C, CALCA, CAMK4, CAMP, CARD8, CARD9, CARM1, CASP1, CASP4, CASR, CAV1, CAV3, CBFA2T3, CBFB, CBL, CBLB, CBX1, CBX2, CBX3, CBX5, CBX8, CCAR1, CCAR2, CCDC80, CCL11, CCL2, CCL20, CCL3L3, CCN1, CCN2, CCN5, CCND1, CCND2, CCND3, CCNE1, CCNH, CCNK, CCR2, CD14, CD2, CD200R1, CD24, CD274, CD28, CD38, CD3E, CD40, CD40LG, CD44, CD5L, CD70, CD93, CDC14A, CDC23, CDC6, CDC7, CDH1, CDH5, CDK1, CDK19, CDK2, CDK2AP1, CDK4, CDK6, CDK8, CDK9, CDKN1A, CDKN1B, CDKN2A, CDKN2B, CDX1, CDX2, CEBPA, CEBPB, CELA1, CELF1, CEMIP, CENPN, CERS5, CFLAR, CFTR, CGA, CGAS, CGGBP1, CHADL, CHD1, CHD7, CHEK1, CHEK2, CHI3L1, CHIT1, CHKB, CHMP6, CHRNA1, CHRNA7, CHUK, CIDEC, CIP2A, CIRBP, CISH, CITED2, CKAP2L, CLCA2, CLCN5, CLDN3, CLDN7, CLEC10A, CLEC2D, CLEC4A, CLEC4E, CLEC7A, CLK1, CLK3, CLOCK, CLPP, CLU, CLUH, CNGA2, CNOT3, CNTF, COL18A1, COL1A1, COL4A3, COL5A1, COMMD1, COMMD3-BMI1, COP1, COPS4, COPS5, COPS8, CORT, CPEB4, CPT1B, CRBN, CREB1, CREB3L3, CREBBP, CREBZF, CREM, CRKL, CRP, CRTAP, CRTC2, CRY1, CRY2, CSDE1, CSF1, CSF1R, CSF2, CSF3, CSHL1, CSNK1A1, CSNK2A2, CSNK2B, CST5, CSTB, CTBP1, CTCF, CTCFL, CTNNB1, CTNS, CTSE, CTSG, CTSK, CUL1, CX3CL1, CXCL1, CXCL12, CXCL2, CXCL3, CXCL8, CXCR4, CYBA, CYBB, CYP19A1, CYP1A1, CYP1A2, CYP1B1, CYP2E1, CYP2J2, CYP4A11, CYP51A1, DAB2IP, DACH1, DAPK1, DBI, DCAF1, DCLK1, DCN, DDB1, DDIT3, DDR1, DDX17, DDX3X, DDX5, DEPTOR, DGAT1, DGKE, DHCR24, DICER1, DIO2, DIO3, DKC1, DKK1, DKK4, DLC1, DLG1, DLL4, DLX1, DLX3, DMAP1, DMD, DMTF1, DNAH8, DNAJA3, DNAJB4, DNASE2, DNMT1, DNMT3A, DNMT3B, DOCK8, DOT1L, DPP4, DROSHA, DSCAM, DSCAML1, DSP, DUSP1, DUSP11, DVL2, DYRK1A, DYSF, E2F1, E2F2, E2F3, E2F4, E2F6, E2F7, E2F8, EBF1, EBF2, EBF4, EBI3, ECI1, EDN1, EDN3, EED, EFEMP1, EFNA1, EFNA2, EFNA3, EFNA5, EGF, EGFR, EGR1, EGR2, EHD1, EHF, EHMT1, EHMT2, EIF2AK2, EIF2AK3, EIF2AK4, EIF2S1, EIF3A, EIF3E, EIF4E, EIF4EBP1, EIF4EBP2, EIF4G1, EIF4G2, EIF5A, EIF6, ELAVL1, ELF2, ELF4, ELK3, ELL2, ELN, ELOVL3, ELOVL5, ENG, EP300, EP400, EPAS1, EPHA2, EPHB4, EPHX2, EPO, EPOR, ERBB2, ERBB3, ERBB4, EREG, ERFE, ERG, ERN1, ERP29, ERVW-1, ESR1, ESR2, ESRRA, ESRRB, ETS1, ETV5, ETV7, EXT1, EZH2, EZR, F2, F2R, F3, F7, FAAH, FABP2, FABP5, FADD, FANCC, FAS, FASLG, FASN, FAT1, FBXW7, FBXW8, FCER1A, FCGR2A, FCHSD2, FEV, FFAR3, FGF1, FGF10, FGF19, FGF2, FGF21, FGF4, FGF7, FGF9, FGFR1, FGFR2, FGFR3, FGFR4, FITM2, FLCN, FLI1, FLT1, FLT3, FLT3LG, FMN2, FMO3, FMR1, FN1, FOLR1, FOS, FOXA1, FOXA2, FOXA3, FOXC2, FOXD3, FOXF1, FOXF2, FOXK1, FOXK2, FOXL2, FOXM1, FOXN4, FOXO1, FOXO3, FOXO4, FOXP3, FRAT1, FREM2, FRMD6, FRS3, FSHB, FSHR, FST, FSTL1, FUS, FUT9, FUZ, FXYD5, FZD4, FZD8, FZD9, GABARAP, GABARAPL1, GABARAPL2, GADD45GIP1, GALNT6, GAPDH, GAST, GATA1, GATA2, GATA3, GATA4, GATA6, GBP5, GCG, GCK, GCM1, GCN1, GDF11, GDF2, GDF9, GEMIN2, GFER, GFI1, GFRA1, GH1, GH2, GHRHR, GIP, GJA1, GJA8, GJB1, GLI1, GLI2, GLI3, GLIS1, GLIS2, GLRX, GMNN, GNA12, GNA14, GNA15, GNAQ, GNAS, GNB1, GNB2, GNL2, GNRH1, GPBAR1, GPC1, GPER1, GPR174, GPR37, GPR4, GPR55, GPRC5A, GPS2, GPX1, GPX4, GPX5, GPX8, GRHL2, GRIN1, GRIN3A, GRN, GSE1, GSK3B, GSR, GSTK1, GSTO1, GTF2H4, H1-2, H1-6, H2AZ1, H2BC17, H3C14, H3C6, HAND1, HAS1, HAVCR1, HBB, HBEGF, HCAR1, HCAR2, HDAC1, HDAC2, HDAC8, HECTD2, HELLS, HEMK2, HERC2, HES1, HES5, HESX1, HEXIM1, HGF, HGS, HHEX, HIC1, HIF1A, HIVEP1, HIVEP3, HMG20A, HMGA1, HMGA2, HMGB1, HMOX1, HNF1A, HNF1B, HNF4A, HNF4G, HNRNPAB, HNRNPC, HNRNPH1, HNRNPK, HNRNPU, HOXA10, HOXA13, HOXA3, HOXA7, HOXA9, HOXB3, HOXB4, HOXC6, HOXC8, HOXD10, HOXD13, HOXD8, HR, HRAS, HRG, HSD11B1, HSD17B4, HSF1, HSF2, HSP90AA1, HSP90B1, HSPA5, HSPA9, HSPB8, HSPD1, HTATIP2, HTT, HUWE1, HVCN1, HYAL1, ICAM1, ICMT, ID1, ID2, ID3, ID4, IDH1, IDH2, IFI16, IFIH1, IFIT1B, IFNA2, IFNA4, IFNAR1, IFNB1, IFNE, IFNG, IFNL1, IFNL2, IFNL3, IFNLR1, IFRD1, IFT88, IGBP1, IGF1, IGF1R, IGF2, IGF2BP1, IGFBP2, IGFBP3, IHH, IKBKB, IKBKE, IKBKG, IKZF1, IKZF2, IKZF3, IL10, IL10RA, IL11, IL11RA, IL12A, IL12B, IL13, IL15, IL17A, IL17C, IL17F, IL17RD, IL18, IL18R1, IL1A, IL1B, IL1RN, IL2, IL21, IL23A, IL24, IL27, IL27RA, IL2RG, IL3, IL31, IL33, IL36A, IL36B, IL36R, IL4, IL4R, IL5, IL6, IL7, IL9, ILF3, ILK, ING1, INHA, INHBA, INS, INSIG1, INSR, IRAK1, IRAK4, IRF1, IRF2, IRF3, IRF4, IRF5, IRF6, IRF7, IRF8, IRF9, IRS1, ISLR, ITCH, ITGA5, ITGA6, ITGA9, ITGAM, ITGAV, ITGB1, ITGB3, ITK, ITPR2, JADE2, JAG1, JAG2, JAK1, JAK2, JARID2, JMJD1C, JUN, JUNB, JUND, KAT2A, KAT5, KCNE2, KCNE3, KCNIP3, KCNJ10, KCNK2, KDM1A, KDM3A, KDM3B, KDM4A, KDM4B, KDM4D, KDM5A, KDM5B, KDM8, KDR, KEAP1, KHDRBS2, KIF1B, KIF3A, KIT, KITLG, KLF10, KLF11, KLF15, KLF17, KLF2, KLF3, KLF4, KLF5, KLF6, KLK4, KLK5, KLKB1, KMT2D, KPNA2, KPNB1, KRAS, KRIT1, KRT19, KRT5, L1CAM, LAMA4, LAMA5, LAMP2, LARP1, LASP1, LAT, LATS1, LATS2, LCK, LCN2, LDB1, LDLR, LECT2, LEF1, LEP, LEPR, LGALS1, LGALS12, LGALS3, LILRB4, LIN28B, LIPE, LLGL2, LMNA, LMNB1, LMO2, LNX2, LOXL2, LPA, LPL, LRAT, LRBA, LRIG1, LRP1, LRP5, LRPAP1, LSP1, LTA, LTBP1, LTBR, MACROH2A1, MAGEA4, MALT1, MAP1LC3B, MAP2K1, MAP2K2, MAP2K3, MAP2K4, MAP2K5, MAP2K6, MAP3K10, MAP3K11, MAP3K14, MAP3K5, MAP3K7, MAP3K8, MAP4K4, MAPK1, MAPK13, MAPK14, MAPK15, MAPK3, MAPK7, MAPK9, MAPKAP1, MAPKAPK2, MAPT, MARCHF2, MARCKSL1, MARK2, MASTL, MAVS, MAX, MAZ, MB, MBD3, MBTD1, MCM2, MCM3, MCM4, MCM7, MCOLN1, MDC1, MDGA2, MDM2, ME1, MECOM, MECP2, MED1, MED12, MEF2A, MEF2C, MEF2D, MEIS2, MEMO1, MEOX2, MESP1, MESP2, MET, METTL21C, METTL3, METTL8, MFAP4, MFN1, MFSD2A, MGA, MGAT3, MGLL, MIA, MICU1, MITF, MKI67, MKNK1, MLH1, MLXIPL, MMP1, MMP11, MMP12, MMP2, MMP9, MNAT1, MOG, MPC1, MRGPRX3, MRPL52, MRTFA, MRTFB, MS4A1, MSI2, MST1, MST1R, MSX2, MTA1, MTA3, MTBP, MTF2, MTOR, MUC13, MUC4, MXD1, MYB, MYBL2, MYC, MYCL, MYCN, MYD88, MYF6, MYL2, MYO1B, MYO6, MYOC, MYOD1, MYT1, NAB2, NAMPT, NANOG, NAP1L1, NBEAL2, NCF1, NCOA1, NCOA2, NCOA3, NCOA4, NCOR1, NCOR2, NCSTN, NDRG1, NDST2, NDUFA13, NEDD4, NEDD4L, NEIL2, NEK2, NEK7, NELFA, NELFB, NEO1, NEUROD1, NEUROG1, NEUROG2, NEUROG3, NF1, NFAT5, NFATC1, NFATC2, NFE2L2, NFIA, NFKB1, NFKB2, NFKBIA, NFKBIB, NFKBIZ, NFU1, NFYA, NFYB, NFYC, NGEF, NGF, NGLY1, NHERF1, NKX2-1, NKX2-3, NKX3-1, NKX3-2, NLRC4, NLRP12, NLRP2, NLRP3, NME1, NOD2, NODAL, NONO, NOS2, NOS3, NOTCH1, NOTCH2, NOTCH3, NOTCH4, NOX1, NOX4, NPC1, NPC2, NPM1, NPPA, NPPB, NQO1, NR0B2, NR1H2, NR1H3, NR1H4, NR1I3, NR2E1, NR2F2, NR3C1, NR3C2, NR4A1, NR4A3, NR5A2, NRAS, NRDE2, NRF1, NRG1, NRG2, NRIP1, NSA2, NSD1, NSD2, NSRP1, NSUN6, NTRK2, NUAK1, NUMB, NUMBL, NUP62, NUPR1, OGA, OGG1, OLR1, ONECUT1, ONECUT2, OR51E2, ORC1, ORC2, ORC6, OSCAR, OSM, P2RX4, P2RY2, PA2G4, PACS1, PAEP, PAF1, PAK1, PAK2, PAK4, PALMD, PARG, PARK7, PARP1, PARP2, PARP9, PAX3, PAX5, PAX6, PAX8, PBRM1, PBX1, PCBP4, PCGF2, PCK1, PCM1, PCSK9, PCYT1A, PCYT2, PDCD4, PDCD5, PDE3A, PDE5A, PDGFRB, PDK1, PDX1, PEA15, PELP1, PER1, PF4, PFKFB3, PGF, PGLYRP2, PGR, PHC1, PHC2, PHF1, PHF12, PHF6, PHF8, PHLPP1, PIAS4, PIERCE1, PIK3CA, PIK3CG, PIK3R1, PIM1, PKD1, PKNOX1, PLA2G4A, PLA2R1, PLAU, PLCD4, PLCG2, PLCL1, PLCL2, PLG, PLIN5, PLK1, PLK2, PLK3, PLK4, PLN, PML, PNN, PNPLA2, PNPT1, POLDIP2, POLG, POLR2M, POLR3G, POMC, PON1, POR, PORCN, POSTN, POU2F1, POU2F2, POU3F2, POU5F1, PPARA, PPARD, PPARG, PPARGC1A, PPARGC1B, PPIF, PPM1B, PPP1R13L, PPP1R15B, PPP3CA, PPP3CB, PRAME, PRDM1, PRDM16, PRDM4, PREX1, PRKAA1, PRKAA2, PRKACA, PRKAG3, PRKAR1A, PRKCB, PRKCD, PRKCG, PRKCQ, PRKD1, PRKDC, PRKN, PRL, PRMT1, PRMT5, PRNP, PROC, PROCR, PROM1, PRR11, PRRX1, PRTN3, PSEN1, PSEN2, PSMB11, PSMC3IP, PSMD10, PTAFR, PTBP1, PTBP3, PTEN, PTGER2, PTGER4, PTGES, PTGIS, PTGS1, PTGS2, PTH, PTH1R, PTHLH, PTK6, PTN, PTP4A1, PTP4A3, PTPN1, PTPN2, PTPN3, PTPN6, PTPRE, PTPRJ, PTPRR, PTTG1, PTX3, PXDN, QKI, RAB1B, RAB2A, RABL6, RACK1, RAE1, RAF1, RAG2, RALA, RANBP2, RARA, RARB, RASSF1, RB1, RBCK1, RBL1, RBL2, RBM17, RBM20, RBM5, RBPJ, RC3H1, RCE1, RECK, REL, RELA, RELB, RET, RETN, RETNLB, RFX1, RGS1, RGS10, RGS2, RGS20, RGS4, RHO, RHOA, RICTOR, RIGI, RIPK1, RIPK2, RLIM, RLN2, RNASEH2A, RNASEH2B, RNASEL, RND3, RNF111, RNF187, RNF2, RNF31, ROCK2, ROR1, ROR2, RORA, RORC, RPL13A, RPS15, RPSA, RPTOR, RRM2, RRP1B, RUBCN, RUNX1, RUNX2, RUNX3, RUVBL1, RUVBL2, RXFP2, RXRA, RYBP, S100A11, S100A4, S100A6, S100A8, S100A9, S1PR2, S1PR4, SAA1, SALL4, SAMSN1, SASH1, SAT1, SATB1, SAV1, SBDS, SCD, SCGB3A2, SCGN, SDC4, SDCBP, SDHB, SELENOP, SELP, SELPLG, SENP3, SENP7, SERPINE2, SETBP1, SETD2, SFN, SFRP1, SGK1, SH3KBP1, SHARPIN, SHC1, SHH, SHOX, SIAH2, SIGIRR, SIGLEC8, SIRT1, SIRT4, SIRT7, SIX1, SIX2, SKAP2, SKIC2, SKP2, SLAMF9, SLC15A4, SLC1A5, SLC27A4, SLC2A1, SLC2A3, SLC52A1, SLC5A8, SLC6A4, SLC7A2, SLIT2, SMAD2, SMAD3, SMAD4, SMAD5, SMAD7, SMARCA4, SMARCA5, SMARCB1, SMC1A, SMO, SMOC2, SMURF2, SMYD3, SNAI1, SNCA, SND1, SNRPA1, SOCS1, SOCS2, SOCS3, SOCS6, SOCS7, SOD1, SOST, SOX1, SOX2, SOX3, SOX4, SOX9, SP1, SP110, SP2, SP3, SP4, SPARC, SPDEF, SPHK1, SPHK2, SPI1, SPIB, SPINT1, SPN, SPOP, SPP1, SPRY1, SPRY2, SPTAN1, SQSTM1, SRC, SRD5A1, SREBF1, SREBF2, SRF, SRSF1, SRSF2, SRSF3, SRSF6, SS18, SSB, ST13, ST8SIA1, STAG2, STAR, STAT1, STAT2, STAT3, STAT5A, STAT5B, STAT6, STEAP1, STEAP2, STEAP3, STIM1, STING1, STK11, STK16, STK24, STK39, STK40, STRN, STS, STUB1, SUMO2, SUMO3, SUPT16H, SUPT20H, SUPT5H, SUV39H1, SUZ12, SYK, SYNCRIP, SYVN1, TAB1, TAC1, TACR1, TADA3, TAF1, TAF4, TAFAZZIN, TAL1, TASL, TBK1, TBL1X, TBL1XR1, TBX2, TBX21, TBXA2R, TCF12, TCF20, TCF3, TCF4, TCF7, TCF7L1, TCF7L2, TCL1A, TCOF1, TEAD1, TEAD2, TEAD3, TEAD4, TEF, TENM1, TERF1, TERT, TET2, TFAM, TFAP2A, TFAP2C, TFAP4, TFDP1, TFE3, TFEB, TFF2, TFRC, TG, TGFA, TGFB1, TGFB1I1, TGFB2, TGFB3, TGFBR1, TGFBR2, TGFBR3, TGM2, TGS1, THAP11, THBS2, THBS4, THEM6, THPO, THRA, THRB, TICAM1, TIFA, TIMP3, TIRAP, TLE3, TLN1, TLR2, TLR3, TLR4, TLR5, TLR7, TLR8, TLR9, TLX1, TNC, TNF, TNFAIP3, TNFAIP6, TNFRSF11A, TNFRSF12A, TNFRSF18, TNFRSF1A, TNFRSF8, TNFRSF9, TNFSF10, TNFSF11, TNFSF12, TNFSF13, TNFSF13B, TNFSF14, TNFSF15, TNFSF18, TNFSF9, TNK1, TNRC6A, TOB1, TOR1A, TOX, TP53, TP63, TP73, TPH1, TPPP2, TRADD, TRAF2, TRAF3IP2, TRAF6, TRAIP, TRAP1, TREM1, TREX1, TRIB1, TRIB3, TRIM16, TRIM24, TRIM31, TRIM37, TRIM38, TRIM41, TRPS1, TRPV4, TRRAP, TSC1, TSC2, TSC22D1, TSC22D3, TSHZ3, TSLP, TSPYL2, TWIST1, TWIST2, TXN, TXNIP, TXNRD1, TYROBP, UBA1, UBE2I, UBE3A, UBQLN2, UCHL1, UCP1, UHRF2, ULBP1, UPF1, UQCC3, USF1, USF2, USP11, USP19, USP2, USP22, USP28, USP37, USP4, USP50, USP7, USP8, USP9X, UTS2R, UXT, VCAN, VCP, VDR, VEGFA, VEGFB, VGLL3, VHL, VIP, VIPR1, VTN, WBP11, WBP2, WDTC1, WLS, WNK1, WNT1, WNT2, WNT3, WNT3A, WNT5A, WSB1, WT1, WWC1, WWTR1, XBP1, XDH, YAP1, YBX1, YBX3, YEATS4, YTHDF2, YY1, YY1AP1, ZAP70, ZBED6, ZBP1, ZBTB10, ZBTB16, ZBTB18, ZBTB33, ZC3H12A, ZC3H12C, ZEB1, ZEB2, ZFP91, ZFPM1, ZFYVE16, ZFYVE9, ZGPAT, ZIC3, ZKSCAN3, ZMPSTE24, ZNF106, ZNF423, ZNF503, ZNF507, ZNF521, ZNF768, ZSCAN1

Column: KGMI_A_2293170_SM0019.docx-0-Unnamed_0
Caption: Supplementary material_CdtB_R3.docx  Click here for additional data file
Genes (8): CCL2, IL10, IL13, IL18, IL2, IL4, IL5, IL6
